Paper: PMC2889901
Gene lists read by software from the paper's tables and supplementary files (Rummagene). Names were converted to human gene symbols, whatever the organism studied; row order is not kept.

Column: 1471-2164-11-352.nxml--Ensembl_No; 1471-2164-11-352.nxml--Gene
Caption: by the value of their "form change". This analysis generated 260 potential candidates. Table **1**  Genes with potential splice variants differentially expressed between normal lung and lung cancer tissues, as determined by the splice arrayC4BPAMSLNDLC1SUSD2CDC20FHL1MLPHCACNA2D2CEACAM1CRSP6
Genes (10): C4BPA, CACNA2D2, CDC20, CEACAM1, DLC1, FHL1, MED17, MLPH, MSLN, SUSD2
